Paper: PMC8462330
Gene lists read by software from the paper's tables and supplementary files (Rummagene). Names were converted to human gene symbols, whatever the organism studied; row order is not kept.

Column: 21-1155.nxml--Cytokine
Caption: 10, C-C motif chemokine ligand 2 and 3, interleukin -6, and tumor necrosis factor–α (**Table 3**)  Typical serum cytokine profiles for acute SCLS compared with severe COVID-19*IL-2IL-4IL-6IL-7IL-10CXCL10CCL2TNF-αIFN-γ
Genes (7): CCL2, CXCL10, IL10, IL2, IL4, IL6, IL7
